Paper: PMC2998638
Gene lists read by software from the paper's tables and supplementary files (Rummagene). Names were converted to human gene symbols, whatever the organism studied; row order is not kept.

Column: 10096_2010_Article_1041.nxml--Unnamed_0
Caption: Among measured cytokines and chemokines in the children during the **2**  Level of cytokines and chemokines in the serum. Comparison between patients with pneumonia and those without pneumoniaIL-1βIL-2IL-4IL-5IL-6IL-7IL-8IL-10IL-12IL-13IL-17G-CSFGM-CSFIFN-γMCP-1MIP-1βTNF-α
Genes (9): IL13, IL6, IL2, IL5, IL17A, IL10, IL4, IL7, CCL2
